Paper: PMC7296039
Gene lists read by software from the paper's tables and supplementary files (Rummagene). Names were converted to human gene symbols, whatever the organism studied; row order is not kept.

Column: 41419_2020_2640_MOESM4_ESM.xlsx-Basal-row
Caption: we perform differential expression analysis across transcriptome deposited in TCGA BRCA database as previously described**2**  Supplementary table 2
Genes (871): ABCA1, ABCC4, ABHD16B, ABHD17A, ABHD2, ACD, ACER2, ACSL4, ADAM10, ADAM15, ADAMTS12, ADAT3, ADD3, ADRM1, AFF4, AGO3, AGPS, AHNAK, AKAP11, AKAP13, AKAP9, ALKBH7, ANAPC1, ANKFY1, ANKRD39, ANKRD44, ANO6, ANTKMT, AP4E1, APBB2, APC, APOOL, APPL2, APRT, ARF1, ARF5, ARHGAP20, ARHGAP31, ARID4A, ARL10, ARL8A, ARMC5, ARRDC1, ASAP1, ASB11, ASXL2, ATE1, ATF2, ATM, ATP10D, ATP11B, ATP13A3, ATP2B1, ATP5F1D, ATP6V0B, ATP6V0C, ATP6V1F, ATP7A, ATRAID, ATRX, ATXN2L, AXIN1, AXL, B4GALT2, BACH1, BANF1, BAZ2A, BBLN, BCAT1, BCKDK, BCL7C, BDP1, BICC1, BIRC2, BIRC6, BLTP1, BLTP3A, BLTP3B, BMP2K, BMPR2, BOD1L1, BOLA1, BOLA2, BPTF, BRWD3, BSG, BTAF1, C19orf53, C19orf73, C1orf122, C1orf35, C1orf56, C6orf136, CAMSAP3, CAPS2, CARNMT1, CBY1, CCDC124, CCDC186, CCDC24, CCDC88A, CCNT1, CD84, CDC34, CDIPT, CDK2AP2, CDK5, CDKL5, CEBPB, CELF1, CEMIP2, CEMP1, CENPT, CEP120, CEP85L, CERS6, CERT1, CETN2, CFAP119, CFAP298, CHD9, CHM, CHN1, CHTF18, CIAO2B, CIAO3, CITED4, CLINT1, CLMP, CLN3, CLOCK, CLPP, CLTC, COL8A1, COMMD4, COMTD1, COPS9, COX17, COX8A, CPED1, CPLANE1, CPVL, CRACD, CRB3, CREB3L4, CREBRF, CRIP2, CRTC2, CSNK1G1, CTDSP2, CTDSPL2, CTXN1, CUL5, CUTA, CYSLTR2, DAZAP1, DBNDD1, DCUN1D1, DCXR, DDI2, DDR2, DDX21, DDX46, DENND1B, DENND4A, DGCR6, DGKH, DGUOK, DHRS13, DHX36, DIXDC1, DMAP1, DMXL1, DNAJC30, DNAJC4, DOCK11, DOCK4, DPM2, DPM3, DPP8, DPY19L3, DPY30, DSE, DUSP23, DYNC2I2, DYNLL1, DYNLRB1, DYRK2, E4F1, ECI1, EDARADD, EDIL3, EEA1, EEF2KMT, EFNA3, EFNA4, EIF3A, EIF3CL, EIF4EBP3, ELAVL1, ELF1, ELK3, ELL3, ELOB, EMC4, EMC6, EMD, ENDOG, ENTPD5, ENTREP3, EP300, EPHA4, EPS8, ERAL1, ERCC6L2, ERI3, ERN1, ETV3, EXOC5, EXOC6B, EXOSC4, EYA3, FAM110A, FAM135A, FAM162A, FAM168A, FAM174C, FAU, FBRS, FBXL19, FBXL6, FBXO38, FCHO2, FER, FHIP2A, FLYWCH2, FMN1, FNDC3A, FNIP1, FNIP2, FOXN3, FRRS1, FRS2, FRYL, G3BP2, GARIN2, GAS2L3, GCC2, GCN1, GIT1, GLI4, GNG2, GNG5, GNL2, GNPTG, GOLIM4, GPATCH2L, GPR176, GPRIN3, GPX4, GTF2A1, GTF2H3, H1-10, HAGH, HAS2, HAX1, HCN3, HEATR5A, HEBP2, HECTD4, HELB, HELZ, HERC1, HES4, HGH1, HILPDA, HIPK1, HIPK3, HMCN1, HMG20B, HPSE, HRH2, HSD11B1L, HSPA8, HUWE1, IAH1, IBTK, ICE1, IDE, IGF2R, IGSF8, IKZF3, IL10, IL17RA, IL17RC, IL1RAP, IL6ST, INO80B, INO80E, INTS2, IPMK, IRAK3, IREB2, IRX5, ITGA4, JMJD8, JTB, JUND, KAT8, KCTD13, KCTD20, KDM6A, KIAA0232, KIF13A, KIF22, KIF27, KIF2A, KIFC2, KIRREL1, KLF16, KLF3, KLHL11, KLHL28, KLHL5, KMT2A, KRTCAP2, LAMTOR2, LARP4, LATS1, LCMT1, LCOR, LDOC1, LEMD3, LEPROT, LGTN, LHFPL2, LIMS1, LMBRD2, LMF1, LMTK2, LNPEP, LPIN2, LRCH1, LRIG3, LSM4, LSM7, LTN1, LUC7L, LUZP1, LYRM1, LYSMD3, MACF1, MACROD1, MALSU1, MAN1A1, MAN1A2, MAN2A1, MAP3K2, MAPK3, MAZ, MBNL3, MCRIP2, MED13, MED13L, MED27, MEN1, MERTK, METTL25B, METTL26, MFAP3, MFHAS1, MGA, MGAT5, MGMT, MIB1, MIF, MINDY2, MIX23, MLST8, MON2, MOSPD2, MPHOSPH9, MPST, MPV17, MPV17L2, MPZL3, MRGBP, MRPL11, MRPL23, MRPL24, MRPL28, MRPL38, MRPL41, MRPL43, MRPL53, MRPL55, MRPS15, MRPS24, MRPS34, MSANTD4, MTMR3, MTMR6, MTOR, MTX1, MUTYH, MYCBP2, MYO18A, MYO9A, MZT2A, N4BP2, NAA38, NAGPA, NBEAL1, NCOA2, NCR3LG1, NDUFA11, NDUFA2, NDUFA7, NDUFA8, NDUFAB1, NDUFAF3, NDUFB10, NDUFB11, NDUFB4, NDUFC1, NDUFS5, NDUFS7, NDUFS8, NDUFV3, NENF, NEU3, NFATC2, NFATC2IP, NFYC, NHLRC2, NHSL2, NIN, NIPAL2, NIPBL, NMD3, NME4, NMRAL1, NNT, NOL9, NOP9, NPAT, NPIPB3, NPRL2, NPRL3, NR2F6, NR3C1, NSD1, NSMCE1, NTHL1, NUAK1, NUBP2, NUDT8, NUP155, NUP160, NUTF2, ORC6, OSBPL8, OST4, OTUB1, PAFAH1B2, PAFAH1B3, PAGR1, PAM16, PANK3, PAQR4, PARP11, PAXX, PCBP4, PCDH19, PCNX1, PDP2, PDS5B, PDZD11, PDZD8, PEAK1, PELP1, PEX11B, PEX11G, PFDN2, PFDN6, PGM2, PGP, PHACTR1, PHKG2, PI4KA, PIGQ, PIK3C2A, PIKFYVE, PJA2, PJVK, PKMYT1, PLBD2, PLEKHB2, PLEKHJ1, PLPP2, PLSCR4, PLXNC1, PMF1, PNPLA2, POLK, POLR2J, POLRMT, POP7, POPDC1, PPDPF, PPFIBP1, PPIA, PPIAL4C, PPIAL4G, PPIH, PPOX, PPP1R14B, PPP1R35, PPP2R3C, PPP4C, PPTC7, PRDM2, PREX2, PRKAR1A, PRKAR2A, PRKG1, PRR14, PRR14L, PRR19, PRR22, PRSS27, PRSS53, PRSS8, PSMB4, PSMG3, PSMG4, PTBP1, PTGER2, PTPN11, PTPRG, PTPRJ, PTPRO, PTRHD1, PUS7L, PYCARD, PYGO2, PYM1, R3HDM4, RAB11FIP2, RAB31, RAB40C, RABEP2, RABGAP1L, RAD23A, RAD54L2, RALGAPA2, RANBP2, RAPGEF6, RASSF3, RAVER1, RBBP8NL, RBM12, RBM27, RBM7, RBMX2, RC3H2, RECQL, REL, REST, REV3L, REXO1, RFX7, RGPD3, RGPD4, RHPN1, RICTOR, RIF1, RMDN2, RNASEH2A, RNF111, RNF126, RNF168, RNF208, RNF40, RNFT1, RNPS1, ROCK1, ROGDI, RP2, RPGR, RPL13, RPL34, RPL36, RPLP2, RPP21, RPP25L, RPS15, RPS15A, RPS2, RPS6KA3, RPS7, RPS8, RPUSD1, RPUSD2, RPUSD3, RRM2B, RTL8A, RUNX2, RUSC1, SAC3D1, SACS, SAMD10, SAMD8, SAMHD1, SBF2, SBNO1, SCAF11, SCAND1, SCN9A, SCYL2, SDR39U1, SEC23A, SEC23IP, SEC24A, SEC24D, SEL1L, SEL1L3, SEMA3A, SEMA3D, SERINC1, SERINC5, SESN3, SETD1A, SETX, SF3A2, SF3B4, SF3B6, SGF29, SGTA, SH2B1, SH3GL1, SHARPIN, SIK2, SIRT6, SIX5, SKIC3, SKIL, SLC12A6, SLC16A7, SLC25A30, SLC25A35, SLC25A39, SLC25A46, SLC2A4RG, SLC30A4, SLC30A5, SLC30A9, SLC33A2, SLC35D1, SLC39A3, SLC39A4, SLC50A1, SLC5A3, SLC6A6, SLFN5, SLIT2, SLX1B, SMC1A, SMCHD1, SMCR8, SNRNP25, SNRPA, SNX2, SNX29, SNX30, SNX6, SOD1, SON, SORCS2, SOS1, SPART, SPATA13, SPATA2L, SPECC1L, SPEN, SPINDOC, SPNS1, SPRING1, SPSB3, SPTY2D1, SRM, SSH1, SSNA1, STAM2, STAP2, STARD13, STT3B, STUB1, SUCNR1, SULT1A3, SYNE2, SYT11, TAF1, TAF1L, TAOK1, TBC1D10B, TBC1D2B, TBL3, TBX6, TCEAL4, TCF3, TCF4, TCP11L2, TEAD1, TEDC1, TEDC2, TELO2, TESK1, TEX264, TFAP4, TGFBRAP1, THAP4, TIGD5, TIMM13, TIMM17B, TIPARP, TLCD1, TLE5, TLR3, TM6SF1, TMED7, TMED7-TICAM2, TMEM131, TMEM134, TMEM141, TMEM186, TMEM219, TMEM259, TMEM64, TMEM9, TMTC3, TMUB1, TMX1, TNFSF4, TNFSF8, TNKS2, TNPO1, TOGARAM1, TOMM7, TOR1AIP2, TPRA1, TRANK1, TRAPPC12, TRAPPC2L, TRAPPC5, TRIM23, TRIM44, TRIM56, TRIP10, TRIP12, TRIR, TRMT112, TRPM7, TSEN34, TSEN54, TSHZ2, TSR3, TSTD1, TSTD2, TTBK2, TUFM, TXNRD1, UBALD1, UBE2I, UBE2Q1, UBL3, UBL5, UBR1, UBR2, UBR3, UBR4, UBXN7, UEVLD, UGCG, UHMK1, UNC5C, UQCR11, USP12, USP15, USP32, USP34, UTP14C, UTP20, UTRN, VKORC1, VPS13B, VPS13C, VPS13D, VWA2, WASHC4, WASHC5, WDFY1, WDR11, WDR18, WDR44, WDR83OS, WDR90, XPO4, XRN1, XRN2, YLPM1, YPEL3, ZBTB1, ZBTB11, ZBTB40, ZC3H13, ZC3H3, ZC3HAV1, ZDHHC12, ZDHHC16, ZDHHC20, ZEB1, ZEB2, ZFP91, ZFTRAF1, ZFX, ZFYVE16, ZFYVE21, ZFYVE26, ZKSCAN1, ZKSCAN3, ZKSCAN8, ZMYND19, ZNF106, ZNF205, ZNF213, ZNF268, ZNF354C, ZNF358, ZNF366, ZNF41, ZNF414, ZNF417, ZNF420, ZNF426, ZNF445, ZNF460, ZNF551, ZNF568, ZNF570, ZNF573, ZNF579, ZNF585A, ZNF585B, ZNF611, ZNF619, ZNF641, ZNF668, ZNF678, ZNF688, ZNF699, ZNF701, ZNF764, ZNF768, ZNF771, ZNF780A, ZNF81, ZNF813, ZNF829, ZNHIT1, ZZEF1

Column: 41419_2020_2640_MOESM4_ESM.xlsx-LumB-row
Caption: we perform differential expression analysis across transcriptome deposited in TCGA BRCA database as previously described**2**  Supplementary table 2
Genes (598): AAAS, ACAP2, ACAP3, ACOT8, ACSL3, ACTMAP, ADAM10, ADAM17, ADAT1, AFF4, AGAP4, ALKBH4, ANKRD16, ANKRD17, ANKRD54, ANKS3, ANTKMT, AP1G1, AP4E1, APC, APOOL, APPBP2, ARF5, ARFGEF1, ARFGEF3, ARHGAP17, ARL2, ARMC5, ARMC8, ASAH2B, ASCC3, ASXL2, ATE1, ATF2, ATF7IP, ATL3, ATP6V0C, ATP6V1A, ATP7A, ATRX, ATXN2L, AVL9, AXIN1, BARD1, BBX, BCKDK, BCL7C, BCLAF1, BDP1, BIN3, BIRC6, BLTP1, BLTP3B, BOLA1, BOLA2, BPTF, BRIP1, BROX, BRWD3, C19orf47, C1orf159, C1orf35, C2orf69, C8orf58, CAPN15, CAPZA2, CARHSP1, CARNMT1, CATSPER3, CCDC186, CCDC24, CCDC47, CCDC61, CCM2, CCNT1, CD2AP, CD2BP2, CD46, CDIPT, CDK9, CDKL5, CENATAC, CEP97, CERS6, CERT1, CFAP119, CHD9, CHLSN, CHM, CHMP2B, CHST12, CHTF18, CIAO3, CLCN3, CLN3, CLOCK, CLPX, CLTC, CNOT1, CPNE1, CREB1, CRTC2, CSNK1G1, CTTNBP2NL, CTXN1, DAZAP1, DCAF7, DCST2, DCUN1D1, DDAH2, DDI2, DDX56, DDX6, DECR2, DENND2C, DENND4A, DENND4C, DEXI, DGUOK, DHX33, DHX36, DHX40, DIPK1B, DMXL1, DNAJB14, DNAJB4, DNAJC13, DNAJC4, DNASE1, DNTTIP1, DOCK7, DPH7, DPP8, DPY19L3, DXO, E4F1, EEF2KMT, EFCAB14, EFR3A, EGFL8, EIF2AK3, EIF3CL, EIF6, ELK3, ELK4, ELOB, ENDOG, ENO3, ENOX2, EPC2, ERCC6L2, ERN1, EXOC6B, EYA3, FAM156A, FAM193B, FASTK, FBRS, FBXL19, FBXO46, FBXW4, FEM1B, FKBPL, FLOT1, FLYWCH1, FLYWCH2, FMN1, FNIP1, FRS3, FUS, FUZ, G3BP2, GAN, GAS2L3, GCC2, GFER, GIGYF2, GNA13, GNL3L, GOLGA4, GOLGB1, GPAM, GPATCH11, GSK3B, GTF2A1, HACD2, HAGH, HAGHL, HAX1, HCFC1R1, HEATR5B, HEATR6, HELZ, HIPK1, HIPK3, HIRIP3, HMOX2, HOXB4, HSD3B7, HSPA13, HUWE1, HYCC2, IDE, IGFALS, IL6ST, INAFM1, INO80D, INO80E, INTS2, IPMK, IREB2, ITSN2, JAK1, JMJD8, KAT8, KCTD13, KCTD5, KDM1B, KDM6A, KDM8, KIDINS220, KIF22, KIF2A, KIFC2, KLHDC10, KLHDC9, KLHL11, KLHL27, LAMTOR2, LARP4, LATS1, LCMT1, LCOR, LEPROT, LIME1, LIMS1, LMBRD2, LMTK2, LNPEP, LNPK, LOC728743, LRBA, LRCH3, LRCH4, LRRC8B, LSM2, LTN1, LUC7L, LUZP1, LYSMD3, LZTS2, MACF1, MAN1A2, MAP3K2, MAZ, MCFD2, MCRIP2, MDN1, MED13, METRN, METTL14, METTL17, METTL22, METTL26, METTL2A, MFN1, MGAT4A, MGAT5, MGRN1, MIGA1, MINDY2, MLST8, MMADHC, MMGT1, MOB1A, MOB1B, MOSPD2, MOSPD3, MPG, MRGBP, MRPL28, MRPL55, MRPL9, MSH5, MSI2, MSRB1, MST1, MUTYH, MXD3, MYO18A, MYO5A, MYO9A, N4BP2, NAA50, NAA60, NBAS, NBEAL1, NCKAP1, NCOA2, NCOA5, NDC1, NDUFB10, NDUFS1, NEDD4, NFATC2IP, NHERF2, NHLRC2, NMD3, NME3, NMRAL1, NOTCH2, NOXA1, NPIPB3, NPRL3, NRM, NSMCE1, NSUN3, NSUN5, NTHL1, NUBP1, NUBP2, NUDT16L1, ORAI3, OSBPL11, PABPN1, PAFAH1B2, PAGR1, PAM16, PANK3, PATJ, PAXX, PBRM1, PCSK4, PCYT1A, PDLIM7, PDP2, PGP, PHC3, PHF1, PHKG2, PIAS1, PIDD1, PIK3C2A, PIK3CA, PIK3CB, PJA2, PKMYT1, PKN2, PLEKHB2, PLEKHM3, PLEKHO1, POLR1H, PPOX, PPP1R35, PPP4C, PPP4R2, PPP4R3B, PPTC7, PRKAR2A, PRKG1, PRPF40A, PRR14, PRRT2, PRSS36, PRSS53, PSMG3, PTMS, PTPN11, PTRH1, RAB10, RAB27B, RAB40C, RABEP2, RALY, RANBP2, RAPGEF6, RASSF7, RBM12, RBM47, RBMXL1, RC3H2, REST, RFNG, RGPD3, RHOT2, RIF1, RLIM, RNF11, RNF111, RNF168, RNF208, RNF40, RNFT1, RNPS1, ROGDI, RP9, RPP21, RPUSD1, RPUSD3, RUSF1, SAMD10, SAPCD1, SBNO1, SCNM1, SCNN1D, SCYL2, SDR39U1, SEC24A, SECISBP2L, SELENOI, SERINC1, SERINC5, SETD1A, SETX, SF3A2, SGF29, SH2B1, SHPRH, SKIC3, SKIL, SLC25A24, SLC25A46, SLC2A4RG, SLC30A4, SLC30A6, SLC30A7, SLC35A5, SLC35D1, SLC39A13, SLC5A3, SLC67A2, SLC71A1, SLC75A1, SLIT2, SLX1B, SMARCA5, SMARCAD1, SMC1A, SMG8, SON, SORBS3, SPAST, SPG11, SPNS1, SPOPL, SPPL2A, SPSB2, SPSB3, SPTY2D1, SRBD1, SSNA1, STAM2, STRN, STT3B, STUB1, STX1B, STX4, SULT1A3, SYDE2, TAF1, TAF13, TAF1L, TAOK1, TARBP2, TBC1D10B, TBC1D23, TBL3, TBX6, TCAF1, TCF12, TCP11L2, TEDC2, TESK1, TFAP4, TGFBRAP1, THAP3, THAP7, THOC6, TLK2, TM9SF2, TMED5, TMEM184C, TMEM203, TMEM219, TMF1, TMOD1, TMOD3, TMUB1, TNPO1, TOMM34, TOMM70, TOR1AIP2, TOR2A, TRIM44, TRIP12, TRPM7, TSLIG3B, TSR3, TTC27, TUFM, TXLNG, U2AF1L4, UBALD1, UBE2I, UBR1, UBR3, UBXN7, UEVLD, UGGT1, UHMK1, UNKL, UQCC4, USF3, USP12, USP16, USP32, USP34, USP37, USP46, USP8, UTP20, VAMP1, VEZF1, VKORC1, VPS13C, VPS13D, WDFY3, WDR13, WDR3, WDR44, WDR90, WHR1, XIAP, XPO6, XRN1, YBX2, YIPF6, YPEL3, ZBTB11, ZBTB38, ZDHHC20, ZFP91, ZKSCAN1, ZMAT3, ZMYM4, ZMYND19, ZNF106, ZNF121, ZNF148, ZNF174, ZNF205, ZNF213, ZNF221, ZNF225, ZNF263, ZNF28, ZNF282, ZNF283, ZNF292, ZNF32, ZNF358, ZNF408, ZNF420, ZNF426, ZNF444, ZNF45, ZNF468, ZNF48, ZNF500, ZNF513, ZNF551, ZNF562, ZNF579, ZNF585A, ZNF598, ZNF609, ZNF611, ZNF629, ZNF641, ZNF644, ZNF668, ZNF678, ZNF688, ZNF692, ZNF699, ZNF747, ZNF764, ZNF765, ZNF768, ZNF771, ZNF780A, ZNF785, ZNF791, ZNF81, ZNF813, ZNF844, ZNF845, ZZZ3

Column: 41419_2020_2640_MOESM4_ESM.xlsx-273_genes-273_Common_differentially_expressed_gene_list
Caption: we perform differential expression analysis across transcriptome deposited in TCGA BRCA database as previously described**2**  Supplementary table 2
Genes (265): ADAM10, AFF4, ANTKMT, AP4E1, APC, APOOL, ARF5, ARMC5, ASXL2, ATE1, ATF2, ATP6V0C, ATP7A, ATRX, ATXN2L, AXIN1, BCKDK, BCL7C, BDP1, BIRC6, BLTP1, BLTP3B, BOLA1, BOLA2, BPTF, BRWD3, C1orf35, CARNMT1, CCDC186, CCDC24, CCNT1, CDIPT, CDKL5, CERS6, CERT1, CFAP119, CHD9, CHM, CHTF18, CIAO3, CLN3, CLOCK, CLTC, CRTC2, CSNK1G1, CTXN1, DAZAP1, DCUN1D1, DDI2, DENND4A, DGUOK, DHX36, DMXL1, DNAJC4, DPP8, DPY19L3, E4F1, EEF2KMT, EIF3CL, ELK3, ELOB, ENDOG, ERCC6L2, ERN1, EXOC6B, FBRS, FBXL19, FLYWCH2, FMN1, FNIP1, G3BP2, GAS2L3, GCC2, GTF2A1, HAGH, HELZ, HIPK1, HIPK3, HUWE1, IDE, IL6ST, INO80E, IPMK, IREB2, JMJD8, KAT8, KCTD13, KDM6A, KIF22, KIF2A, KIFC2, KLHL11, LAMTOR2, LARP4, LATS1, LCMT1, LCOR, LEPROT, LIMS1, LMBRD2, LMTK2, LNPEP, LTN1, LUC7L, LUZP1, LYSMD3, MACF1, MAN1A2, MAP3K2, MAZ, MCRIP2, MED13, METTL26, MGAT5, MINDY2, MLST8, MOSPD2, MRPL28, MRPL55, MUTYH, MYO18A, MYO9A, N4BP2, NBEAL1, NCOA2, NDUFB10, NFATC2IP, NHLRC2, NMD3, NMRAL1, NPIPB3, NPRL3, NSMCE1, NTHL1, NUBP2, PAFAH1B2, PAGR1, PAM16, PANK3, PAXX, PDP2, PGP, PHKG2, PIK3C2A, PJA2, PKMYT1, PLEKHB2, PPOX, PPP1R35, PPP4C, PPTC7, PRKAR2A, PRR14, PRSS53, PSMG3, PTPN11, RAB40C, RABEP2, RANBP2, RAPGEF6, RBM12, RC3H2, REST, RGPD3, RIF1, RNF111, RNF168, RNF208, RNF40, RNPS1, ROGDI, RPP21, RPUSD1, RPUSD3, SAMD10, SBNO1, SCYL2, SDR39U1, SEC24A, SERINC1, SERINC5, SETD1A, SETX, SF3A2, SGF29, SH2B1, SKIC3, SKIL, SLC25A46, SLC2A4RG, SLC30A4, SLC35D1, SLX1B, SMC1A, SON, SPNS1, SPSB3, SPTY2D1, SSNA1, STAM2, STT3B, STUB1, SULT1A3, TAF1, TAF1L, TAOK1, TBC1D10B, TBL3, TBX6, TCP11L2, TEDC2, TESK1, TFAP4, TGFBRAP1, TMEM219, TMUB1, TNPO1, TOR1AIP2, TRIM44, TRIP12, TRPM7, TSR3, TUFM, UBALD1, UBE2I, UBR1, UBR3, UBXN7, UEVLD, UHMK1, USP12, USP34, UTP20, VKORC1, VPS13C, VPS13D, WDR44, WDR90, XRN1, YPEL3, ZBTB11, ZDHHC20, ZFP91, ZKSCAN1, ZMYND19, ZNF106, ZNF205, ZNF213, ZNF358, ZNF420, ZNF426, ZNF551, ZNF579, ZNF611, ZNF641, ZNF668, ZNF678, ZNF688, ZNF699, ZNF764, ZNF768, ZNF771, ZNF780A, ZNF81, ZNF813

Column: 41419_2020_2640_MOESM6_ESM.xlsx-工作表1-Gene
Caption: To elucidate the underlying mechanism of cell-cycle regulation by PRR1**4**  Supplementary table 4
Genes (24): ABL1, ARAF, ASNS, CASP7, CDH3, CDK1, DIABLO, DIRAS3, EEF2K, ERCC5, ESR1, GATA3, IGFBP2, KDR, KIT, MRE11, NOTCH1, PDK1, RAD50, RAD51, STMN1, SYK, TSC1, XRCC1
